Paper: PMC12223274
Source: Rummagene, which extracts columns of genes from supplementary tables. Genes are given as human symbols even where the study used another organism, and not in the table's order.

Column: 41598_2025_Article_5875.nxml-Table_2-Common_name
Genes (93): PDE4A, ECE1, DVL1, GRK2, PTGES, PYGL, PMM2, HCAR2, F5, POLB, ALOX5AP, ENPP2, APEX1, NTRK1, DUSP3, CPT1A, CA1, CFD, EPHX2, MMP1, MAP2K1, KDM2A, GSK3A, MMP9, PTPRF, ADAMTS5, BDKRB1, MMP2, KDM5C, MMP3, PFKFB3, AURKA, MME, PTGDR, PPARD, MMEL1, IKBKE, CCR1, ITGA4, ERBB2, GNRHR, CTSL, ACE, MMP12, DRD4, CTSA, PHOSPHO1, PDE3A, CDK2, MMP13, CPT1B, CYP26A1, MAPK8, MAPK14, PTPN1, ABL1, GCK, PDE4D, DHODH, KDM6B, GSK3B, CASP1, PDE7A, ADAMTS4, TRPM8, LTB4R, PTPN22, CHEK1, CSNK2A1, CA12, TBXA2R, MMP8, MAP3K5, POLA1, MKNK2, EGFR, PDE4B, CTSV, LPAR2, SIRT2, EDNRB, CMA1, ADORA2A, SLC37A4, CXCR2, TBK1, CA7, HSD11B1, PDE10A, MPI, SIRT1, CDK4, PPIA

Column: 41598_2025_Article_5875.nxml-Table_3-Common_name
Genes (97): PTPN1, MAP2K1, SLC37A4, ERBB2, CYP11B1, SCN9A, CACNA2D2, PTGES, NPBWR1, BRD2, GCK, TGFBR1, PPP1CA, FKBP1A, ROCK1, LRRK2, PDE3B, PDE10A, SMO, POLR1A, GPR55, BRAF, NR3C2, CXCR2, HSD17B2, MAOB, CDK2, ALDH1A1, CRHR1, BRD9, NAMPT, MAPK10, MAPK9, KCNK9, TRPV1, KCNA5, CDK1, EGFR, SCN3A, HCRTR1, VCAM1, CYP19A1, PFKFB3, MAPK8, PORCN, GRM1, PIK3CA, HCRTR2, CACNA2D1, TSPO, CDC7, TNNI3K, HTR6, DDAH1, PDE4D, EPHX2, TUBB1, PRKACA, GPBAR1, HTR2A, SCN8A, MAPK11, GSK3B, QPCT, MAPKAPK2, PIK3CG, SCN5A, ADORA2A, MERTK, KCNK3, PDE4C, PDE4B, CHRNA7, PGK1, FAAH, CDK4, CDK8, MTNR1A, HSD11B1, SELE, PDE9A, CYP17A1, FLT1, ADORA2B, NPY5R, PDE7A, SCN2A, PSMB5, PDE3A, P2RX7, LCK, PIK3CD, PDE4A, MAPK14, MTNR1B, ICAM1, PIK3CB
